Paper: PMC9309486
Source: Rummagene, which extracts columns of genes from supplementary tables. Genes are given as human symbols even where the study used another organism, and not in the table's order.

Column: Table_2.xlsx-Supplementary_Table_2-Gene
Caption: common between the case tumor sample and the drivers identified in the whole-genome study (**Supplementary Table 2**)  Attempt to classify the molecular subgroup of the case tumor sample based on the identified nucleotide variations. To properly compare the patterns of gene mutations in the case tumor sample and in the driver genes defined for molecular subgroups of MB earlier (30), we first processed single-nucleotide variants (SNVs) and insertions/deletions (InDels) identified (30) exactly in the same way as it was done for nucleotide variations found in the case tumor sample. Next, genes with at least one mutation with CADD PHRED-like value (PHRED) < 15 were arbitrarily assigned a score of 0.5; genes with at least one mutation with PHRED ≥ 15 and classified by PolyPhenCat as “probably_ damaging” or “possibly_damaging” were arbitrarily assigned a score of 2.0; other genes with at least one mutation with PHRED ≥ 15 were arbitrarily assigned a score of 1.0. Then, using the information on the frequency of mutations in each gene in molecular subgroups of MB, we computed the weighted score of each driver gene in each molecular subgroup, by multiplying the arbitrarily assigned scores by mutation frequencies. A comparison of gene scores obtained for the studied tumor sample with the weighted scores computed for the driver genes was performed by calculating the Pearson’s correlation coefficients  Click here for additional data file
Genes (36): ABCB1 ABL1 AKT1 APC ARID1A ATM BCOR BRCA2 CDK1 CREBBP CTNNB1 EP300 FAT1 FBXW7 GNAS IDH1 KMT2C KMT2D LATS2 MAX NOTCH1 NOTCH2 NSD1 PIK3CA PIK3R1 PTCH1 PTEN ROS1 SETBP1 SETD2 SF3B1 SMARCA4 SMO STAG2 SUFU TP53

Column: Table_1.xlsx-Supplementary_Table_1-Gene_name
Caption: performed using previously described tools (22–28), which revealed in total 1,808 nucleotide sequence variations (**Supplementary Table 1**)  Nucleotide variations identified in the tumor sample by targeted NGS. Raw NGS data were generated using NextSeq 500 System (Illumina, United States) and subjected to the standard analysis, which included FASTQ data generation, quality filtering, and mapping to the human HG19 (GRCh37.p13) genome assembly using bowtie2 (22) (http://bowtie-bio.sourceforge.net/bowtie2/index.shtml), that resulted in the generation of BAM file for the tumor sample. MuTect2 algorithm from the GATK toolset (23) (https://gatk.broadinstitute.org/hc/en-us/articles/360037593851-Mutect2) in “tumor only” mode was used to identify mutations in the BAM file, resulting in the generation of the unfiltered output VCF file. Filtration of raw output of Mutect2 was made using the FilterMutectCall tool from the GATK toolset (23) (https://gatk.broadinstitute.org/hc/en-us/articles/360036856831-FilterMutectCalls) with -- min-allele-fraction 0.4. To remove all mutations that did not pass the filter and with read depth less than 15 (-- min-meanDP 14), we used VCFtools (24) (https://vcftools.github.io/index.html). Annotation of identified mutations was done with the SnpEff tool (25) (http://pcingola.github.io/SnpEff/). The potential pathogenic significance of nucleotide variations was evaluated using the CADD tool (https://cadd.gs.washington.edu/). Particularly, mutations were ranged according to scaled PHRED-like CADD score (PHRED) (26, 29), PolyPhen category of change (PolyPhenCat) (27), and the Sorting Intolerant From Tolerant algorithm (SIFTcat) (28)  Click here for additional data file
Genes (247): ABCB1 ACADM ACTR1A ACVR2A ADH1B ADH1C AGPS AKT1 ALK ANKK1 APC APOBEC3B APOL1 APOLD1 AR ARAF ASTE1 ATM ATP2C1 ATR B2M BCL2 BCOR BNC2 BRAF BRCA1 BRCA2 C11orf65 CBARP CCNB1 CCND1 CCNE1 CCNE2 CD4 CDH1 CDK1 CDK12 CDK6 CDKN1B CDKN2A CDKN2B CEP104 CHEK1 CHEK2 CIC CLOCK CLSTN2 CNTN5 COG2 COMT CPNE4 CREBBP CSDE1 CSF1R CSMD1 CTNNB1 CYLD CYP2C8 CYP2E1 DAPK1 DCP1B DDR2 DNAH1 DNMT3A DOCK8 DRD2 DRD3 DTNBP1 EDAR EGFR EMSY EP300 EPHB2 ERBB2 ERBB3 ERBB4 ERCC2 ESR1 EVI2A EWSR1 EZH2 FARS2 FAT1 FBXO11 FBXW7 FER1L5 FGF1 FGFR1 FGFR2 FGFR3 FGFR4 FLT1 FLT3 FLT4 FOXA1 FOXA2 FOXA3 FOXL2 GATA3 GATA4 GNA11 GNAQ GNAS GNL3 H3-3A HERC2 HMGXB3 HSF5 IDH1 IGF1R INSRR INTS8 IP6K3 JAK1 JAK2 JAK3 KCNK12 KDR KIF16B KIT KLC3 KLK5 KMT2C KMT2D KRAS LATS1 LATS2 LPAR6 LRRN2 LYPD6B MAP2K1 MAP2K4 MAP4K2 MAPK1 MARCO MAX MC1R MCL1 MEN1 MET MGAT4C MKRN2 MLH1 MSH2 MSH6 MTHFR MTOR MYC MYCL MYD88 NBR1 NDUFAF6 NF1 NF2 NMS NOTCH1 NOTCH2 NOTCH2NLC NPAT NRAS NRG1 NSD1 NTRK1 NTRK2 NTRK3 NUP205 OR5AU1 ORMDL1 P2RX2 PAH PALB2 PAX5 PBRM1 PDGFRA PDGFRB PFKP PIK3CA PIK3CB PIK3R1 PLIN3 PLPPR1 PMEL PMS1 POLD1 POLE PPP2R1A PRKAG1 PRKCE PTCH1 PTEN PXMP2 RAC1 RAD51 RAD51C RAD51D RAF1 RB1 RBFOX1 RET RHOA RNF43 ROS1 RUNX1 SEMA3F SERPINB4 SETBP1 SETD2 SF3B1 SGCG SH2D2A SLC24A5 SLC35F3 SLC45A2 SMAD2 SMAD4 SMARCA4 SMARCB1 SMO SOX9 SPIB SRMS STAG2 STAP1 SUFU SUGP1 SUPT4H1 TAF1B TENM1 TERT TET1 TET2 TEX14 TGFBR1 TGFBR2 THBS2 TMEM235 TP53 TP53BP1 TSC1 TSC2 TTC6 TTI2 TUBGCP4 UQCC5 VHL XRN1 ZCCHC14
